Paper: PMC6826652
Gene lists read by software from the paper's tables and supplementary files (Rummagene). Names were converted to human gene symbols, whatever the organism studied; row order is not kept.

Column: cancers-11-01426.nxml--Protein_Biomarkers
Caption: As described in **Table 4**  Functions of proteins from the identified five-marker signatureAREGMASP1OPN/SPP1PON3TR/TFRC
Genes (10): SPP1, MMP9, IGFBP2, CDH5, PRTN3, MASP1, AREG, MPO, SPARC, PON3
